Paper: PMC7056650
Source: Rummagene, which extracts columns of genes from supplementary tables. Genes are given as human symbols even where the study used another organism, and not in the table's order.

Column: mmc1.docx-1-SYBR-Green_Primers
Genes (16): AGPAT4, AGPS, BSCL2, DGAT1, DGAT2, GNPAT, MGAT1, PLIN1, SCD5, SGMS1, SGMS2, SLC25A1, SMPD2, SMPD3, UGCG, UGT8
